Paper: PMC11166996
Source: Rummagene, which extracts columns of genes from supplementary tables. Genes are given as human symbols even where the study used another organism, and not in the table's order.

Column: 41598_2024_64207_MOESM1_ESM.xlsx-Additional_file_1-Supplementary_Dataset_File1_DEGs_in_M0_high_and_low_infiltration_groups; 41598_2024_64207_MOESM2_ESM.xlsx-Additional_file_2-Supplementary_Dataset_File2_Results_of_univariate_COX_regression_for_102_DEGs
Genes (61): A1CF, PLA2G12B, LRP2, FREM2, TAL2, ASPG, SEMA3D, TRIM10, SAA1, CCL18, GSTA2, SLC13A1, SLC17A4, GPRC5A, GLYATL1, MIOX, TMEM174, ACE2, MMP9, LRRC19, SLC22A11, VIL1, NAT8, LBP, TRHDE, TEX11, REN, ACSM2A, HAO2, SLC2A2, IGFBP1, TRPM3, SPINK1, CPXM1, SLC5A8, DDC, CYP4A11, NPR3, RPS4Y1, SLC5A1, PKHD1, GBA3, PPP1R1A, SLC10A2, SLC17A3, ANXA13, SLC6A19, UGT3A1, SLPI, SLC5A12, SLC22A6, SCGN, TMEM82, SMIM32, AVPR1B, TINAG, ANKS4B, SLC17A1, SLC6A3, SLC22A12, UGT1A9
